Paper: PMC5817810
Gene lists read by software from the paper's tables and supplementary files (Rummagene). Names were converted to human gene symbols, whatever the organism studied; row order is not kept.

Column: 12929_2018_417_MOESM2_ESM.xlsx-NPC1-Target_Gene_Symbol
Caption: genes in each subtype. In total, we obtained 55 target genes in NPC1, 1, **2**  Table S1. Subtype target gene list. (XLSX 30 kb)
Genes (55): ACTA2, APAF1, BCL2L11, BMPR2, BTG2, CCN2, CDC25A, CDK6, CDKN1A, CFL2, DAXX, E2F1, ESR1, FAM3C, FMR1, GLCCI1, HIPK3, HNRNPK, IL6R, ING1, JAG1, JMY, KRAS, LRRFIP1, MARCKS, MTAP, NFIB, NTF3, PDCD4, PELI1, PPARA, PPIF, PRRG4, PTEN, RASA1, RASGRP1, RB1, RECK, RP2, SERPINB5, SESN1, SGK3, SLC16A10, SOCS1, SOCS5, SOX5, STAT3, TGFB1, TGFBR2, TGFBR3, TIMP3, TOPORS, TP53BP2, TP63, TPM1

Column: 12929_2018_417_MOESM2_ESM.xlsx-NPC2-Target_Gene_Symbol
Caption: genes in each subtype. In total, we obtained 55 target genes in NPC1, 1, **2**  Table S1. Subtype target gene list. (XLSX 30 kb)
Genes (1181): AARS1, ABCC1, ABCC9, ABCD1, ABCF1, ABLIM1, ABT1, ACAD9, ACADVL, ACOX1, ACP1, ACTA2, ACTMAP, ACTN1, ACTN4, ACTR1A, ACVR1B, ADAMTS1, ADCK2, AFF1, AGBL2, AGO1, AGO4, AGTR2, AKAP11, AKAP8L, AKTIP, ALAD, ALDH1A2, ALDH1B1, ALDH2, ALDOA, ALDOC, ALKBH5, ALYREF, ANAPC16, ANKRD11, ANKRD36B, ANO6, ANP32A, AP2B1, AP3D1, AP3M1, APAF1, APBA2, APBA3, APEH, AQP3, ARF1, ARF4, ARHGAP12, ARHGAP19, ARHGAP22, ARL10, ARL14EP, ARL15, ARL6IP6, ARPC5L, ARRB2, ASB3, ASB6, ASB8, ASNS, ASPNAT, ASS1, ASXL2, ATAT1, ATN1, ATP13A2, ATP2A2, ATP2B1, ATP5F1B, ATP5F1E, ATP5IF1, ATP7B, ATRX, ATXN7L3, AURKB, BACE1, BACH2, BAG5, BAG6, BAP1, BCAT2, BCKDK, BCL2, BCL2L11, BCL7A, BCLAF1, BCOR, BEX4, BICD2, BIRC6, BLTP1, BLTP2, BMAL1, BMI1, BMP2K, BMP8A, BMPR2, BOD1, BRCA1, BRD2, BRMS1L, BSDC1, BTG2, BTG3, BTN3A2, BTN3A3, BUB3, C11orf16, C12orf57, C2, C4BPB, C5orf24, C9orf72, C9orf78, CA5B, CACFD1, CADM1, CALCOCO2, CAMLG, CAMSAP3, CANX, CAPN15, CAPRIN1, CARD19, CARD8, CASP3, CBFB, CBS, CBX6, CCAR2, CCDC127, CCDC137, CCDC142, CCDC180, CCHCR1, CCN2, CCNA2, CCND1, CCND2, CCND3, CCNE1, CCNF, CCNJ, CCT7, CCT8, CD276, CD2BP2, CD99, CDC14B, CDC25A, CDC34, CDC37, CDC42, CDC42EP1, CDC6, CDC7, CDCA4, CDH2, CDK1, CDK20, CDK4, CDK6, CDKL2, CDKN1A, CDKN2A, CELSR1, CEP152, CEP250, CEP63, CERK, CFL2, CHAMP1, CHD4, CHD5, CHD7, CHD8, CHERP, CHMP2A, CHRNA5, CHST15, CIC, CIZ1, CKAP4, CLCC1, CLEC4D, CLIC4, CLN6, CLOCK, CLPP, CLSPN, CLTC, CNIH4, CNOT1, CNOT10, CNP, COA7, COA8, COCH, COG4, COL2A1, COL3A1, COL4A2, COL6A1, COMMD2, CORO1A, CPAP, CPSF4, CPT1C, CREB1, CREBL2, CRH, CRHBP, CSHL1, CSNK2A1, CTC1, CTCF, CTDSP2, CTNNA1, CTNND1, CTPS1, CTSZ, CUEDC2, CUL4A, CWC22, CXCL12, CYC1, DAD1, DAP3, DAXX, DAZAP1, DBN1, DCAF12, DCTN4, DCTPP1, DDIT4, DDX11, DDX19A, DDX23, DDX42, DDX55, DEDD, DENR, DESI1, DGKE, DHFR, DHODH, DIAPH1, DICER1, DIDO1, DIPK1A, DIXDC1, DLAT, DLG3, DLST, DNAAF5, DNAJA2, DNAJB4, DNAJC10, DNAJC9, DNM1, DNM1L, DNM2, DNMT3A, DNMT3B, DOCK10, DPH2, DPH7, DPM3, DPP3, DRD3, DRG1, DST, DVL3, DXO, DYNC1H1, E2F1, E2F2, E2F4, EBNA1BP2, EBP, ECHDC1, EDC3, EDEM3, EDF1, EEF1A1, EEF1A2, EEF2, EFCAB14, EHMT1, EHMT2, EIF2B3, EIF3B, EIF3C, EIF3D, EIF3J, EIF3M, EIF4A1, EIF4G1, EIF4G2, ELAC2, ELF4, ELMO2, ELOVL6, EMD, ENAH, ENO1, ENTPD6, EP300, EP400, EPDR1, EPHA7, EPN2, ERBIN, ERLIN1, ERRFI1, ESM1, ESPL1, ESR1, ESRRA, ETNK2, EVI2B, EWSR1, EXOC2, EXOC7, EXOC8, EZH1, EZH2, EZR, FAM107B, FAM120A, FAM13A, FAM177A1, FAM209A, FAM3C, FAM53B, FANCD2, FASN, FBN2, FBXL14, FBXL19, FBXO28, FBXO3, FBXW11, FDPS, FEN1, FGFR1, FKBP15, FKBP4, FLCN, FLNA, FMR1, FN1, FNBP1, FOXK1, FOXN4, FOXO3, FOXO4, FRAT2, FREM2, FSTL1, FUBP1, FURIN, FUS, FYCO1, GADD45A, GADD45GIP1, GALK1, GANAB, GAPDH, GART, GATAD2A, GATD3, GDE1, GDF11, GGA3, GIGYF1, GINS2, GLA, GLCCI1, GLUL, GNAQ, GNAS, GNL3, GNPTAB, GOLGA2, GOLGA5, GOLPH3L, GOSR1, GPC4, GPD1L, GPSM1, GRK3, GRPEL2, GTF2H1, GTF3C1, GTF3C4, H1-0, H2AC18, H2AC21, H2AZ2, H2BC11, H2BC18, H2BC21, H2BC5, H3-3B, H3C15, H4C15, H4C16, H4C2, HACD3, HACE1, HADHA, HCFC1, HDAC1, HDAC7, HDGF, HDHD2, HDLBP, HEATR1, HEATR6, HECTD3, HELLS, HERC6, HERPUD1, HES1, HEXA, HGSNAT, HIPK1, HIPK2, HIPK3, HK1, HLA-A, HLA-B, HMGA1, HMGA2, HMGB1, HMGCR, HMGN4, HMGXB3, HNRNPA0, HNRNPA1, HNRNPA2B1, HNRNPAB, HNRNPC, HNRNPF, HNRNPK, HNRNPL, HNRNPM, HNRNPR, HNRNPU, HOOK3, HOXA13, HOXC13, HOXC4, HPF1, HRAS, HS6ST1, HSDL2, HSFY2, HSP90AB1, HSP90B1, HSPA1A, HSPA1B, HSPA4, HSPA8, HSPA9, HYOU1, IARS1, ICOS, IDH3B, IFRD2, IFT38, IGF2BP1, IL6R, IL6ST, ILF2, ILF3, IMMT, IMPDH1, IMPDH2, INCENP, INSIG2, INTS1, IPO13, IREB2, IRF2BP1, IRF2BP2, IRF2BPL, IRS4, ISLR2, ITGA7, ITGA8, ITGAV, ITGB3, ITPRIPL2, JAG1, JARID2, JMY, JUN, JUP, KAT2A, KCND3, KCTD12, KDELR1, KDM4B, KDR, KHDRBS1, KHSRP, KIAA1191, KIF14, KIF1A, KIF2A, KIFC2, KIRREL1, KLHL11, KLHL20, KLHL22, KLHL42, KLHL8, KLK10, KLK6, KMT2C, KMT2D, KPNA6, KPNB1, KRABD3, KRAS, KRT19, KRTAP4-5, LAMP1, LAMTOR2, LARP1, LCOR, LDAH, LDHB, LDLRAP1, LENG8, LIG1, LIN28A, LMNA, LMTK2, LONRF2, LRBA, LRP12, LRPAP1, LRRC37A2, LRRC41, LRRC42, LRRC8D, LRRFIP1, LSM12, LSM14A, LUZP1, LYSET, MACF1, MACROH2A1, MAD2L1BP, MAGED1, MAGEF1, MAGOH, MAN1A2, MANBAL, MAP1A, MAP2K4, MAP3K2, MAP7D1, MAPK14, MAPKAPK2, MAPKAPK5, MARCKS, MARCKSL1, MATR3, MAU2, MAZ, MBD1, MBOAT7, MCFD2, MCL1, MCM10, MCM2, MCM3AP, MDC1, MDH2, MED13L, MED28, MED8, MEGF8, MESP2, MID1IP1, MIER3, MKI67, MLH3, MMUT, MOGS, MORC2, MORF4L1, MORF4L2, MOV10, MPP2, MRFAP1, MRGPRX1, MROH7, MRPL21, MRPL23, MRPL38, MRPL46, MRPL54, MRPS12, MRPS15, MRPS18B, MSH2, MSH6, MSN, MSTO1, MTA2, MTAP, MTG1, MTHFD1L, MTNAP1, MTSS2, MXI1, MYC, MYH14, MYO19, MYO1D, MYO9A, NACA, NACC1, NAF1, NAP1L2, NBPF15, NBR1, NCAPD2, NCKAP1, NCLN, NCOR1, NDUFA10, NDUFAB1, NDUFS1, NECTIN1, NEFH, NEK9, NF2, NFIB, NIP7, NIPAL2, NKAPD1, NKIRAS2, NKX2-5, NMNAT2, NMT1, NOC2L, NOLC1, NOMO3, NONO, NOP2, NOTCH1, NPRL3, NPTX1, NR1H2, NR1I2, NR2C2, NRAS, NRBP1, NRDC, NRIP1, NSD1, NSD2, NSFL1C, NT5DC1, NTF3, NTRK3, NTS, NUBP1, NUCLEOLIN, NUDT16, NUDT9, NUP50, NUP62, NUPR1, NXF1, OGFOD1, OGFR, OGG1, OMA1, OPRM1, OSBPL11, OSGEPL1, P4HB, PA2G4, PABIR3, PABPC4, PABPN1, PAF1, PAFAH1B2, PANK2, PARP1, PBX3, PCBP2, PCCB, PCDHB14, PCDHGA10, PCDHGA2, PCMTD2, PCNA, PCNT, PCNX3, PDCD11, PDCD4, PDCD5, PDCD6IP, PDCD7, PDGFC, PDRG1, PDS5A, PDXDC1, PEF1, PELI1, PELP1, PEX14, PFDN2, PFDN6, PFKP, PGAM1, PGAM4, PGM2L1, PHETA1, PHGDH, PHKB, PHKG2, PHTF1, PIK3R1, PIM3, PIN4, PIP5K1A, PITPNA, PITPNC1, PKD1, PKN3, PLAG1, PLBD2, PLEC, PLEKHB2, PLOD2, PLXNA1, PLXNB2, PMS1, PNMA2, PNN, PODXL2, POLG, POLR1A, POLR2A, POLR2B, POLR3H, POMK, POPDC1, POU4F2, PPARA, PPIF, PPIL1, PPP1CB, PPP1R10, PPP1R14B, PPP1R15B, PPP2R2C, PPP2R5D, PPP4C, PPP5C, PPP6R3, PQBP1, PRDM1, PRDM16, PRDX2, PRDX4, PRELID3A, PRICKLE4, PRIM1, PRIMPOL, PRKAB2, PRKCD, PRNP, PROM1, PROSER1, PRPF8, PRPSAP1, PRR12, PRR14L, PRR3, PRRC2A, PRRC2B, PRRG4, PSAP, PSMB5, PSMB7, PSMD12, PSMD13, PSMD2, PSMD8, PSMF1, PTBP1, PTEN, PTGFRN, PTGS1, PTMA, PTP4A2, PTPN21, PTPRD, PTPRK, PTPRU, PUM2, PVR, PWWP2A, RAB11FIP1, RAB21, RAB23, RAB5B, RAB9B, RABGAP1L, RAC1, RAD23A, RAD51C, RAD51D, RADIL, RALBP1, RALGAPB, RALGDS, RAN, RANBP10, RAPGEF1, RAPGEF2, RARA, RASA1, RASAL3, RASGRP1, RAVER2, RB1, RBAK, RBM10, RBM15B, RBM8A, RCC2, RECK, RECQL4, REEP4, RERE, REXO4, RFX3, RGMA, RGS5, RHBDF2, RHBDL3, RHOT1, RIDA, RIPOR1, RNASEL, RNF149, RNF170, RNF185, RNF19A, RNF25, RNPS1, RP2, RPA1, RPA3, RPE, RPL13, RPL15, RPL21, RPL23, RPL29, RPL3, RPL31, RPL36, RPL36AL, RPL37A, RPL5, RPL7, RPL7A, RPL7L1, RPL9, RPN2, RPP30, RPS12, RPS15, RPS17, RPS2, RPS3, RPSA, RRM2B, RRP1, RRP1B, RTCA, RTEL1, RTL8A, SAE1, SALL2, SALL3, SAR1A, SARAF, SART1, SCARA3, SCARB1, SDE2, SDHC, SDK1, SEC16A, SEC24C, SEC61A1, SECISBP2, SEMA3E, SEMA7A, SEPHS1, SEPHS2, SERBP1, SERINC3, SERPINB5, SESN1, SF3A1, SF3A3, SF3B1, SF3B2, SF3B3, SFPQ, SGK3, SGMS2, SH2D1A, SHKBP1, SHMT2, SHPK, SIGLEC10, SIL1, SIPA1L3, SIRPA, SKAP2, SKP2, SLC16A1, SLC16A10, SLC1A4, SLC25A1, SLC30A1, SLC35A1, SLC35B3, SLC35F5, SLC37A3, SLC38A7, SLC4A2, SLC7A2, SLCO4C1, SLK, SMAD1, SMARCA2, SMARCA4, SMARCC2, SMC1A, SMC3, SMDT1, SMG1, SMOX, SNRNP70, SNRPD1, SOCS1, SOCS4, SOCS5, SOCS7, SOX5, SOX8, SPAG7, SPARC, SPCS3, SPEN, SPMIP4, SPTBN1, SRCAP, SRRM2, SSH1, SSR2, SSR3, ST14, ST3GAL2, STAT1, STAT3, STK35, STK40, STOML2, SUPT16H, SUPT20H, SUPT6H, SUV39H1, SVIL, SYK, SYPL1, SYPL2, SYT4, SYVN1, TACO1, TAF15, TAF6, TAGLN2, TAOK1, TAS2R7, TATDN2, TBC1D31, TBCB, TBP, TCERG1, TCF3, TCOF1, TCP1, TECR, TEDC2, TENT2, TET1, TFF1, TGFB1, TGFB2, TGFBR1, TGFBR2, TGFBR3, THG1L, THOC5, THOP1, THRAP3, THUMPD3, TIA1, TIAM1, TIMELESS, TIMM50, TIMP3, TJP1, TLCD5, TLE1, TLE3, TLR4, TM9SF1, TM9SF2, TMCO4, TMED2, TMEM115, TMEM126B, TMEM132A, TMEM33, TMPO, TMSB10, TMUB1, TNIP3, TNPO2, TNRC18, TOMM40, TOMM7, TONSL, TOPORS, TP53BP2, TP63, TPI1, TPM1, TPM3, TPPP3, TPR, TPRN, TPSG1, TPST2, TPT1, TRAFD1, TRAP1, TRAPPC10, TRIM36, TRIM71, TRIP10, TRIP12, TRIR, TRMT13, TROAP, TRPC1, TSLIG3A, TSPAN6, TUBA1A, TUBA1B, TUBAL3, TUBB, TUBB2B, TUFM, TUSC2, TUT1, TYMS, U2AF2, UBA1, UBA52, UBA6, UBB, UBC, UBE2C, UBE2F, UBE2G2, UBE2W, UBN1, UBR3, UBXN1, UGDH, UGGT1, UGP2, UGT2B17, UHRF1, UHRF2, UNKL, UQCR11, UQCRFS1, USP19, USP28, USP36, USP7, UVRAG, VANGL1, VARS1, VDAC1, VEGFA, VIM, VIRMA, VPS18, VPS45, VPS4A, VPS72, VSIG1, WASF3, WBP1L, WDR1, WDR33, WDR37, WDR4, WDR5, WDR6, WDR62, WIPF1, WIPI2, WNK1, WNT3A, WSB2, WT1, WTIP, WWP2, XRCC6, XYLT2, YBX1, YDJC, YES1, YIPF3, YIPF6, YTHDF2, YWHAZ, YY1, ZBTB4, ZC3H3, ZC3HAV1, ZCCHC12, ZCCHC14, ZDHHC7, ZEB1, ZEB2, ZER1, ZFP36, ZFPM2, ZFYVE16, ZFYVE27, ZFYVE9, ZNF146, ZNF235, ZNF236, ZNF263, ZNF33A, ZNF559, ZNF608, ZNF609, ZNF687, ZNF701, ZNF711, ZNF784, ZNF837, ZZEF1

Column: 12929_2018_417_MOESM2_ESM.xlsx-NPC3-Target_Gene_Symbol
Caption: genes in each subtype. In total, we obtained 55 target genes in NPC1, 1, **2**  Table S1. Subtype target gene list. (XLSX 30 kb)
Genes (33): ACP1, AGO4, BCL7A, CASP3, CCND1, CDC25A, CDC34, CDK6, DAD1, DICER1, EIF3J, EZH2, HMGA2, HRAS, ITGB3, KRAS, KRT19, LIN28A, MED28, NF2, NKIRAS2, NRAS, OPRM1, PLAG1, PRDM1, RAVER2, RTCA, SERBP1, SMAD1, SMOX, TGFBR2, TRIM71, UHRF2

Column: 12929_2018_417_MOESM2_ESM.xlsx-Normal-Target_Gene_Symbol
Caption: genes in each subtype. In total, we obtained 55 target genes in NPC1, 1, **2**  Table S1. Subtype target gene list. (XLSX 30 kb)
Genes (232): ABCC9, ACTR1A, AGBL2, AGTR2, ALAD, ANAPC16, ARF4, ARHGAP12, ARL10, ARL14EP, ARL15, ARL6IP6, ASS1, ASXL2, ATP2A2, BACE1, BCL2, BMAL1, BMI1, BMP2K, BMP8A, BOD1, BRMS1L, C11orf16, C2, C4BPB, C5orf24, C9orf72, CA5B, CADM1, CALCOCO2, CAPRIN1, CARD8, CCND1, CCND3, CCNE1, CCNJ, CD276, CDC14B, CDC42, CDC6, CDCA4, CDK6, CEP63, CFL2, CLEC4D, CLIC4, CLOCK, CNIH4, COL15A1, COL1A1, COL1A2, COL2A1, COL3A1, COL4A1, COL4A2, CPAP, CREBL2, CRH, CRHBP, CSHL1, DAD1, DCTN4, DIPK1A, DNAJB11, DNAJB4, DNMT3A, DNMT3B, DOCK10, ECHDC1, EDEM3, EEF1A2, EGR2, EIF4G2, ENAH, ESM1, ETNK2, EVI2B, EZH2, FAM177A1, FAM209A, FANCD2, FBN1, FBXO3, FDPS, FGFR1, GNAQ, GOLGA5, GOLPH3L, GPC4, GPD1L, GTF2H1, H3-3B, HACE1, HDHD2, HERC6, HMGA1, HOXA13, HPF1, HSDL2, HSFY2, HSP90B1, HSPA1A, IFT38, INCENP, INSIG2, IRF2BP1, ITGAV, JUN, KCND3, KCTD12, KDR, KIAA1191, KIF1A, KLK10, KLK6, KRTAP4-5, LAMC1, LDAH, LYSET, MAN1A2, MCFD2, MCL1, MESP2, MMP2, MORF4L1, MORF4L2, MRGPRX1, MROH7, MSH2, MTNAP1, MUC4, MYB, NAP1L2, NCKAP1, NEFH, NIPAL2, NSFL1C, NT5DC1, NTS, OMA1, OSGEPL1, P2RX7, PABIR3, PCDHB14, PCDHGA10, PCDHGA2, PCMTD2, PDCD4, PDCD6IP, PHKB, PIK3R1, PITPNC1, PLAG1, PMS1, PNN, PPP2R2C, PRIM1, PRIMPOL, PROM1, PSMB5, PSMD12, PTEN, PWWP2A, RAB21, RAB9B, RAC1, RAD51C, RECK, RGS5, RHOT1, RIDA, RIPOR1, RNASEL, RNF170, RPE, RRM2B, SECISBP2, SERBP1, SFPQ, SH2D1A, SIGLEC10, SKAP2, SKP2, SLC35A1, SLC35B3, SLC35F5, SLC37A3, SMAD1, SP1, SPARC, SPMIP4, SRSF10, SYT4, TAOK1, TAS2R7, TCL1A, TDG, TET1, TFF1, TGFBR1, TGFBR2, TIA1, TLCD5, TLR4, TNIP3, TPI1, TPPP3, TPSG1, TRIM36, TRMT13, TSLIG3A, TSPAN6, TUBAL3, UBE2W, UGDH, UGP2, UGT2B17, VEGFA, VIM, VPS45, VSIG1, WIPF1, WNT3A, WT1, YES1, ZCCHC14, ZFP36, ZNF236, ZNF559, ZNF608, ZNF701
